Paper: PMC13768996
Source: Rummagene, which extracts columns of genes from supplementary tables. Genes are given as human symbols even where the study used another organism, and not in the table's order.

Column: IJOG-2026-7444301-s001.xlsx-7444301_f1-Gene_Symbol
Genes (125): H2BC18, KAT2A, H3C11, OSBP2, H2AC1, TP53, H2BC21, KCNK1, SP100, FOXP3, ULK1, FASN, GCKR, H4C4, H2BC8, SOX9, STK11, H3C8, H4C3, H2AC18, MRE11, GPM6A, H2AC17, GPR37, H2AC13, H2AC15, RARG, H2BC3, H2AC19, PAX6, H2BC17, H4C14, H4C6, H4C13, ALKBH3, KRAS, PCSK9, H2BC7, H4C2, ATM, NMNAT1, H2BC26, H2AC8, METTL3, H3C15, RUBCNL, CREBBP, H2AZ1, CALML5, MLH1, NR4A3, LDHA, YTHDF2, H2BC10, MIF, IDH3B, FIS1, H4C1, H3C4, H3C1, MECP2, H2BC6, AXIN1, H4C5, ALDOB, H3C14, H2AC6, H2AC12, DCBLD1, H3C13, H3-3A, YY1, H2BC15, LUC7L2, YTHDF1, SLC4A4, H4C11, MPC1, H2BC1, PIK3C3, H2BC9, H3C3, H3C6, H4C15, ATXN7, CEACAM6, F2, PDHA1, H2AC21, NR6A1, H2AC20, HMGB1, AARS1, CNMD, H2AC16, H4C8, H2BC13, H2BC5, H3C12, H2BC4, H4C9, H4C12, CENPA, RUNX2, H2BC14, UNC119B, EP300, H3C10, AKR1B10, H2AC25, H2BC11, H2BC12, NBN, MYH6, H3C7, NREP, H3-3B, H4C16, H2AC14, H2BC12L, SST, H3C2, H2AC11, H2AC4, H2AC7
